Paper: PMC11992133
Source: Rummagene, which extracts columns of genes from supplementary tables. Genes are given as human symbols even where the study used another organism, and not in the table's order.

Column: 41598_2025_Article_97643.nxml-Table_1-Gene
Genes (6): AKT2, BAD, GAPDH, MMP2, PIK3R3, TIMP2
